Paper: PMC10869337
Gene lists read by software from the paper's tables and supplementary files (Rummagene). Names were converted to human gene symbols, whatever the organism studied; row order is not kept.

Column: 41598_2023_Article_44167.nxml-Table_2-Sample_ID
Genes (5): C2, C3, C4A, C5, C6
